Paper: PMC4510968
Source: Rummagene, which extracts columns of genes from supplementary tables. Genes are given as human symbols even where the study used another organism, and not in the table's order.

Column: ncomms8758-s3.xls-GENE_EXP_VS_DNA_METHYLATION-GENE
Caption: Supplementary Data 2Correlation of DNA hypermethylation at ESR1 enhancer loci and differentail gene expression in TCGA breast cohort
Genes (699): MEGF6, SLC47A2, TNK2, GPR160, SIGLEC11, RALB, PADI4, ZFHX3, PXN, ATP2B4, RAD51B, KCMF1, ADM2, SLC49A3, PHACTR3, ATP8B2, KRT37, PPM1H, TMEM9, TXNRD2, CACNG4, LRP1, CXCR5, C1QTNF8, FAM53B, MECOM, INPP5A, TTYH3, LGALS3BP, IL6R, GARIN5B, CYP27B1, TP73, PPP1R16A, SCCPDH, PRODH, UBTD1, EVPLL, COX19, DAGLA, ARC, HCN4, CAPG, IRF4, SUSD3, FCGR2B, SSTR5, GINS2, SLC35E2B, ADCY3, THEM5, FREY1, UNKL, CNPY4, DGUOK, TMEM82, TBC1D31, CAPZB, PIGQ, UNCX, TMPRSS12, DENND2C, SCG5, SLC7A5, PCGF3, ARSG, STARD13, SLC27A2, SLC19A1, AVIL, SPIRE2, UBE3C, PRDM1, GDNF, GPR137, CALR3, UNC5A, CEP72, ADRA2C, NCOR2, RERE, TJAP1, TMEM121, INS-IGF2, RHBDF2, SCGB3A1, NNT, ZNF213, ATP2A3, BCAS4, PLEKHM2, ARPC1B, FMO1, FNDC11, PTPN21, ATXN7, TMEM106C, ZFP36L1, CA5A, SORCS2, SNED1, DGKQ, OCIAD2, WDR88, TIMP2, MMRN2, FHIP2B, RXFP4, KIF26A, AIF1L, E4F1, PDE4DIP, ARHGEF16, PITPNC1, KCNK3, IL11, MCF2L, TSPAN4, GRTP1, BMERB1, VASN, CYP46A1, ZNF282, ZNF217, ABCC1, RADIL, BTD, KDM2B, ANKRD23, SLC45A4, MAG, KIAA1217, AP5B1, TGM2, ACOT7, SPOCK2, N4BP3, SIL1, CHAC1, IL16, HPN, CLMB, SEC14L1, ARMC2, GNG7, FGD5, CRYL1, SH2B2, CRISPLD2, ADGRB1, RPRD2, PXDC1, DICER1, PLCD1, MRPS11, CCN4, PTPRN2, ODF1, RASD2, NAV2, PLCB3, MPRIP, KIF3C, PSRC1, ST3GAL3, TAF3, OPTC, FOXA1, VOPP1, TNK1, SPNS2, ALOX15B, SLC7A10, CACNA1H, GALK1, WDR81, WIPF1, GLIS2, CLIC4, SERPINA5, SH2B3, NELFA, SH3BP5L, P2RY6, ARID3A, HSD17B8, ST3GAL2, MISFA, INF2, DNMT3A, SLC38A10, HS6ST1, ATXN7L1, CYTH3, CCDC170, KLHDC4, MUC1, VXN, SKI, LMNA, BCL7C, VANGL1, AXIN1, FAM131C, PNPLA7, LRFN2, HES4, ANKS3, FHL2, SPEN, CAPN12, MYEOV, NOBOX, MYOF, FASLG, MYL10, ASCL1, PPP1CA, TBC1D14, BAG3, RAB37, TFAP2C, ZFPM1, SPDEF, SREBF1, CD63, ESR1, AGXT, NVL, MAB21L4, RPL3L, FXN, PDZD8, DNASE1, RMI2, RGS22, SFSWAP, ELF1, ABLIM2, UBE2G2, CORO7, BCOR, FBXW8, ANPEP, AQP3, TRIM29, CYP4F22, SERPINE1, CALHM3, GPRC5C, DSCAM, CCDC88C, COTL1, CHRM1, SLC6A19, CAPN9, MRPL23, LMX1B, BABAM2, CYP2W1, SDK2, INSRR, WASHC5, CHLSN, ECHS1, SLC44A4, PWWP2B, FOXS1, RXRA, SIK1, ADGRA2, MMP17, CYP2E1, SFXN3, PRR35, ALS2CL, CCDC80, AP1S1, SMG6, CHCT1, MTCL2, PTPRG, PLEC, MAL, HIP1, ASPH, DLX4, SSUH2, SBK2, RRBP1, SBNO2, B3GALT6, PFKFB4, DEGS2, NRROS, CACNA2D4, KHK, FKBP2, WWOX, JCAD, GPT, BAIAP2, SULT2B1, SLC6A3, SYTL2, ECSIT, CCNJL, PLAC1, CIROZ, LHX3, CCDC33, CD14, BANP, TRIM47, RBBP7, FBXL18, IQCN, PLXND1, LRIG1, TMEM250, KIFAP3, PRKCE, LOXL1, GRM4, SULT1A2, PKN1, AHCY, ARHGEF10L, LYN, CTBP2, NR2F2, KRT8, PAQR5, TOM1, CHAF1B, CAMTA1, CHMP4B, SSH1, CBX4, CCN5, SLC34A1, NDRG1, DNAH17, PKP1, TBX1, VWA3A, MXRA7, SACK1A, CRABP2, CASKIN2, SPAG17, CELSR1, RASAL1, VAV2, DSCAML1, CCDC57, BOK, YIF1B, EEIG1, PARD6B, UROC1, TFF3, TLE3, WFDC13, SYNGR1, TRIOBP, FGF19, ALDH2, DENND2A, TPPP, ANKRD52, GPR68, MITF, CTBP1, IQSEC1, ADAP1, CPNE9, ADGRD1, CTSH, SRI, IL17C, BAHCC1, STXBP2, GCK, DNAJA3, CYP4F11, CFAP46, ABCB9, HERC2, SPATA24, NRCAM, OLFML3, SPATA17, ZFAT, ARNT2, PRKDC, METRNL, TNFRSF8, CHCHD6, MAGI3, PABPC3, FBXL16, ABHD8, SPSB3, KRT80, KRTAP5-10, NODAL, DEF8, IER5L, SLC12A9, GRK5, ITGB5, RIPK2, AMZ1, BCL7A, IL27, BIK, SHH, TNRC18, FFAR2, SFT2D3, PER2, IL17REL, CBX8, AKNAD1, SLC5A11, PPEF1, AHNAK2, UBE2I, PAQR8, C2, MAD1L1, ELL2, CPNE7, GET4, CSPG4, ELFN1, LAMA5, RFX8, ADSS1, SCN4B, GTF2IRD1, SAP30BP, FOXB2, ZNF395, OSR1, CMSS1, TRPM5, NHEJ1, SLC39A3, CSAD, CISH, ENTPD2, RAB40B, PROK1, BDKRB2, CCDC154, KLC3, FMOD, TRAPPC12, IFI6, RPTOR, OVOL2, SPATS2, SLC3A2, INTS1, CFAP90, ACOX3, LRMDA, AP1S3, TNS3, IL34, CAPN8, MYORG, TNXB, GALNT9, RGS9BP, SCAF8, TINAGL1, TSNARE1, EXOC3L4, SLC45A3, SLC7A8, ITPK1, CXXC5, ANO7, OVOL1, STK32C, KREMEN2, TNRC6A, TRIM17, SYNPO2, MATN2, SACK1F, TPSG1, KIAA1549, LRRK1, LY6D, MYBBP1A, VWA7, VWA5B2, FLNB, MSI2, PREX1, PRXL2A, IL22, CA12, AGAP1, TNFRSF18, KRT13, ITGA2, TBX2, TPSD1, ZNF236, TACC2, COL1A1, C6orf132, DDIT4, MUC5B, TACC3, DAXX, UNK, SPTBN1, FLNA, WDR90, NARF, SEZ6, MGRN1, DIP2C, TM6SF1, DUSP5, PRKAG2, SCAMP4, SBSPON, ZC3H12D, RAI1, TUFT1, DCAF15, COL9A3, SERPINA3, GP1BB, NF1, ERCC4, CDH4, CTR9, CALML5, RBP7, PARN, MICALL2, SLC22A11, HIVEP3, FLOT1, ITGB2, KMT5B, ABLIM3, EHD1, REEP6, GRHL2, LDB3, MAD2L1BP, EGFL8, ABHD2, NSMCE2, CARNS1, ORAI2, COL2A1, RPUSD1, ECI1, VPS4A, HECW2, HMX3, SPATC1, HDAC4, NDRG2, FAM124A, RASSF3, CBFA2T3, KRT19, MUC4, DOT1L, SPAG4, SHANK2, CCDC85C, HDAC11, MLLT1, B4GALT7, LHX6, MIDEAS, PSCA, PACS2, COX10, BPHL, TRPV2, TCIRG1, XRCC3, TTC7A, IGF1R, NRARP, SLURP1, GSE1, PKD1L2, CUX1, MICAL2, TGIF1, TGFB3, DLGAP4, MOB2, TRAPPC11, SLC7A6, TTC13, ZBTB40, MICB, ATG7, ATP2C2, PTP4A2, CTSD, RABL6, LYNX1, ATP1A2, TFAP2A, PPM1L, AKAP13, METTL21A, CDC42BPB, PPM1M, RPH3AL, PRKCZ, GARIN5A, MEAK7, HSBP1, ID2, DENND3, HECW1, BRSK2, TSPAN15, AHRR, ZNF598, ASPSCR1, ATP6V0E2, TTC16, TACSTD2, PLXNB2, GRIK3, DOCK1, INS, WNK4, POU2F3, SH2D3C, LRRC32, DIRAS1, CYP2F1, TLN2, NFIC, HIPK2, VGLL4, PGLYRP2, ONECUT1, FILIP1L, STMN3, SH3BP2, CD59, CSTA, SLC7A2, KLK13, EIF4G1, AKAP5, PC, IDH2, PPTC7, GSTT1, PTP4A1, ADORA1, SH3BP5, IDUA, LLGL1, RECQL5, RTN4RL1, ZG16B, LHPP, XAB2, IL1RN, COL26A1, MAFF, NR0B2, KLC1, DGKZ, STRA6, BFSP2, PIGT, WNT3, PERP, OSCAR, METRN, TPM1, CHD2, RGS12, TIGD3, ITGAE, KBTBD11

Column: ncomms8758-s4.xls-METH_PROBES_P_STATS-GENE
Caption: Supplementary Data 3Genes whose expression negatively correlate with increased ESR1 enhancer DNA hypermethylation in multiple models of endocrine resistant breast cancer (n = 291 unique genes)
Genes (287): ZFHX3, LRFN2, DOCK1, PCGF3, ENTPD2, BAIAP2, LOXL1, SLC34A1, PTPRN2, TMEM121, KLHDC4, GRIK3, TINAGL1, KLC3, SPATC1, PGLYRP2, PPM1M, PPM1H, ST3GAL3, SPIRE2, ASPH, CSAD, EGFL8, N4BP3, SCCPDH, DICER1, MIDEAS, ARMC2, PLEC, BOK, KMT5B, TMEM9, TSNARE1, LMNA, WNK4, UBTD1, CALML5, GTF2IRD1, ZFP36L1, ABCC1, STARD13, TTYH3, AQP3, OPTC, TLE3, LAMA5, MRPS11, RPTOR, GRTP1, DLGAP4, FHL2, NR0B2, SNED1, TTC13, MAGI3, DENND3, ATP2C2, ARHGEF16, ACOT7, CACNG4, CALHM3, UBE2I, MGRN1, PARN, FKBP2, KLK13, COX10, ZNF236, FBXW8, B4GALT7, HDAC11, MATN2, ADSS1, RGS12, DEGS2, CCDC154, NR2F2, HIPK2, IDUA, MYORG, TMEM82, INPP5A, SCAMP4, IQSEC1, BCL7A, SERPINA3, NF1, AP1S3, SERPINA5, GPT, MSI2, SPAG4, RERE, RGS22, FHIP2B, SPAG17, NFIC, ABCB9, SPSB3, MAG, SLC44A4, TNK1, ADORA1, TSPAN15, TFAP2A, PADI4, PIGT, ARNT2, HPN, SLC45A4, SLC7A8, PLAC1, OCIAD2, PRODH, DAGLA, FLNB, MYOF, SIL1, PPEF1, HSBP1, DUSP5, AGXT, TACC2, SH2B2, KRT13, PREX1, CA12, DDIT4, PRKCE, SLC5A11, ZG16B, SULT1A2, KDM2B, PLXNB2, RXRA, GRHL2, INF2, GRM4, WASHC5, KCNK3, VWA3A, SUSD3, IGF1R, LGALS3BP, MAB21L4, IL6R, SREBF1, ITPK1, WFDC13, AHCY, TRIM17, DGKQ, PRKCZ, ATP2B4, TMEM106C, SEZ6, BPHL, ATP2A3, ESR1, KRT8, ERCC4, MICB, CYP27B1, HSD17B8, KRT19, CCDC57, CLMB, CAPN8, PWWP2B, SLC27A2, SACK1A, ELF1, PTPN21, FLOT1, VGLL4, CYP4F11, CTBP2, SLC49A3, CISH, RPH3AL, FAM53B, TPPP, HIP1, PLCB3, BAG3, ELL2, CELSR1, OVOL2, CHMP4B, CD59, PIGQ, OVOL1, DAXX, RECQL5, MOB2, TGFB3, CAPZB, CIROZ, WIPF1, AHNAK2, MUC1, AGAP1, EVPLL, PKP1, CAPN9, SMG6, BDKRB2, BFSP2, NNT, DGKZ, LYNX1, SPDEF, KRT37, CTR9, VXN, ZNF395, GLIS2, MYEOV, SBK2, KIAA1217, TFF3, TNRC6A, KRT80, VWA5B2, SFXN3, ITGA2, RBBP7, ORAI2, PPP1R16A, DNASE1, AKAP5, GPR160, MXRA7, SPATA17, CTSD, ANO7, LMX1B, RFX8, RTN4RL1, PNPLA7, STXBP2, ARHGEF10L, PTP4A1, PKN1, LRIG1, PARD6B, SYNGR1, ZC3H12D, TRIM47, CXXC5, CCDC85C, REEP6, BTD, CFAP90, SLURP1, VANGL1, LLGL1, ABLIM3, FOXA1, CLIC4, ARSG, PFKFB4, MICALL2, LDB3, MCF2L, SAP30BP, AKNAD1, GSE1, TRPV2, TIMP2, GET4, TUFT1, TMPRSS12, GINS2, TPSG1, C6orf132, SLC7A2, NCOR2, VAV2, DIP2C, NELFA, CACNA1H, AP1S1, SYTL2, SLC7A5, SHANK2, POU2F3
